Paper: PMC12037803
Gene lists read by software from the paper's tables and supplementary files (Rummagene). Names were converted to human gene symbols, whatever the organism studied; row order is not kept.

Column: 41467_2025_59297_MOESM6_ESM.xlsx-Figure_2B-Unnamed_1; 41467_2025_59297_MOESM6_ESM.xlsx-Figure_2C-Unnamed_1
Genes (5): A4GALT BCAT1 BCAT2 G6PC1 PCK2
